Paper: PMC6761099
Gene lists read by software from the paper's tables and supplementary files (Rummagene). Names were converted to human gene symbols, whatever the organism studied; row order is not kept.

Column: 41598_2019_Article_50191.nxml--Gene_1
Caption: For gene expression experiments, **1**  Taqman assays and assay IDsADIPOR2LEPRLEPROTRETNINSRESR2
Genes (5): ESR1, CDH13, LEP, FTO, IRX5

Column: 41598_2019_Article_50191.nxml--Gene_2
Caption: For gene expression experiments, **1**  Taqman assays and assay IDsADIPOR2LEPRLEPROTRETNINSRESR2
Genes (6): ADIPOR2, RETN, INSR, LEPROT, ESR2, LEPR
